Paper: PMC5820357 (part 1 of 2)
Source: Rummagene, which extracts columns of genes from supplementary tables. Genes are given as human symbols even where the study used another organism, and not in the table's order.

Column: 41598_2018_21524_MOESM7_ESM.xlsx-Sheet1-Unnamed_4
Caption: of their mRNA across sample pairs (Pearson correlation <−0.3, p < 0.05; Supplementary Table **7**)  Supplementary Table 7
Genes (83): RAB8B SELPLG SEL1L3 ETV6 HRH2 CARD6 SLC5A1 RASSF5 MTA1 UBD PANX1 TCF19 CAVIN3 ABCG1 ZAP70 SYNPO SLAMF8 C19orf38 NFKBIE PALD1 HPCAL1 TAGAP MAML2 STK39 EHBP1L1 MBNL1 ADCY5 ABLIM3 INSR LIMD1 TNFSF13B TRAF1 SCGN HLA-DOB LCP1 VOPP1 TFPI CD48 MX2 ARHGAP25 GPR132 TGFBI STK4 FASLG NOSTRIN ALOX5 PON2 AVPR1B NCF4 ADCY3 PDLIM1 CFD FOXN3 CHST11 TMEM91 CD37 JAK3 CD247 ICAM1 SLCO3A1 TRAF3IP3 RUNX3 RIPK2 MXRA7 KSR1 SNX20 WDR91 SLC16A3 HLA-DPA1 C3AR1 ZFHX3 CCDC146 CCRL2 GIMAP7 FBXL7 SERPINB1 IRF8 TBL1XR1 VEGFA BCL6 ZNF608 TRIB3 BIN2

Column: 41598_2018_21524_MOESM4_ESM.xlsx-Sheet1-Unnamed_6
Caption: Surprisingly the results from these experiments revealed striking similarities between the DNA methylomes of RCC**4**  Supplementary Table 4
Genes (1436): KCNIP4 CHIT1 CHLSN WEE1 RAI2 CYP27A1 EXOC2 NEBL PURA BLCAP AP3B1 CFAP69 ENOX1 NADSYN1 EDNRB WDR13 FHIP1A TAF9B FLT4 H1-1 GAB1 CCDC88A VAC14 NSUN2 CDKL5 PGK1 NOS1AP UNC80 ANOS1 BACH1 ZNF677 INTS12 RNF38 IQSEC2 SLITRK4 OR13H1 PKLR UBE3A ABCG2 LSM7 SYTL4 NGB NRG4 ZXDA HERC6 SLC22A1 SLC3A1 COL9A3 CYFIP1 ZKSCAN7 ACACA CLCN4 SATB2 POLA1 ZMIZ1 ICA1L AIFM2 ZBTB33 KRABD3 PEAK1 RASSF4 ALG13 PRG3 AFAP1 MTFMT ECHDC3 BAALC IL20RA FAM216B TSPYL2 CACNA1G POLH SMURF1 CECR2 OR2AT4 CAMK2D ANKRD11 EGFR GOLGA8A CACNA2D3 XIAP USP51 SLC29A4 EVC2 EFNB1 ZNF80 RAB28 DUSP16 ITPR1 MUC6 ZFHX3 TMEM164 ANGEL1 TOX GLI2 CTPS2 OSR1 KLHDC4 PLSCR1 COBL FHOD3 GREB1L ABCB7 AMMECR1 ARMCX5 MCTS1 PLA2G2C NEXMIF ZNF280C SEC31B GBP6 DMRT3 CLEC16A AMER1 ANP32A CENPC HMX2 LMF1 RNF170 ASAP2 NDRG4 ACADL EXOC3L2 PIEZO2 USP49 DLGAP1 KHDC4 MGMT GPR157 BICD2 VSTM4 TBPL2 HCFC1 TGFBR2 ELF5 PPM1L DCAF5 CFAP70 NHSL2 MAD1L1 TNIK MAGIX KAT6B CPNE3 EIF3B RNF128 TSC22D3 ATP10B MSL3 SRPX2 ITIH4 MATN2 TRPM1 HOXA2 RYR3 WDR45B APOA5 PRDX4 WDR27 ZNF407 HMGA2 NPVF SEMA5B PDK3 HSD17B12 PDLIM5 PEX5L HCN2 LAMB1 ZFY COPS9 N4BP1 EFNB3 MYH8 PDGFC HIC1 BEX2 NECAB1 VENTX TDRKH VBP1 EPCAM EPHB3 SLC25A53 MAGED2 ZNF41 CACNA2D4 MAP2K5 GABRE FAT1 DST FOXO4 RAB9A ATP11A TSPEAR GLT1D1 CHST15 TUBB3 ABHD2 DGKG TCF4 VMP1 RAD51 CRYM LRRC30 PPP1R13L TXNDC2 FOXK2 FRAS1 MPP7 MAGT1 GABRA1 ARSB MSH6 KDM5C PKNOX2 INTS6L FAM120C PRPS2 GNG7 CUL4B AIRE FCRL4 USP6NL HCK EXPH5 DDX3X DOCK10 NPAS3 LTC4S COL6A3 LAMP2 OC90 RAPGEFL1 ARPP21 PHF8 CBR4 GOSR1 PRKACB HMGB1 RPA1 INPP4A CCDC51 PRRX2 CACNA1B PAX5 CHST8 SERPING1 TMPRSS11A NBEAL1 CLK3 HTATSF1 TMEM14C RANBP3L ANKRD10 ABT1 CTR9 FAM3A STK33 PRKAG2 GK CD70 CHRNA6 UVRAG TRIO GAGE1 HLA-C TMEM52 TCF7L2 RNF39 EPB41L4A CALCR CPXCR1 RPGR SNX9 CLDN2 IL13RA1 DLGAP2 WSB2 MED12 TRIP4 SRRM3 LHX2 RAB32 ABCC4 EMC1 RIPPLY3 DNASE1L1 C1GALT1C1 C11orf52 SPINT2 NAALADL2 ENTPD2 NKRF ABR TMED3 NALF2 APC2 ZNF75D STK25 RPL36A DOCK1 CSNK1G3 FMNL3 HOXD11 PIM2 WNT2 NFATC1 TUBGCP2 FSTL4 ABLIM2 ODAM ZNF366 COL4A1 RBSN MAP7D3 WAPL GFRA1 RAX JAKMIP3 IL1RAPL2 PRAG1 SEZ6 DNMBP TENM4 PAK5 OTUD5 PARD3 BRI3BP TPCN2 PCK1 TBX19 VCF2 IGSF21 TAF4 RAB9B ZSWIM2 PTH1R PPP2R5E OLIG3 VPS52 CH25H MID2 PHF20L1 MTMR8 DMD PRAF2 THUMPD2 SNTG2 MCM6 FBLN2 TMEM185A ZNF248 STMN1 CORO2B SLC9D1 STARD4 ZIC3 RASAL2 FHL1 SLITRK5 ETV6 RBBP9 TLE3 BABAM2 SPIN2B RRM2B MYO15A RPTOR TRIM7 PCDHB7 CCNY C5orf47 ATP6AP1 STRAP HAS3 CCDC38 DAGLB ATXN3L FTSJ1 RPL39 NUDT11 PGBD1 RSPO2 TLCD4 EZR PPP4R1 SLC18A2 ZCCHC12 RFLNB SNRPC CELF2 PCSK1N AXIN1 LAS1L ALDH7A1 STEAP3 NT5M HOXD3 FAF1 SOWAHD VMA21 TMEM263 CITED1 GRM1 MFHAS1 ANKRD30A RAB40B IRS2 WNT4 KLHL29 FOXQ1 ABCC5 SALL4 NRG1 RMND1 ANK1 LRIG1 CHST6 DPF3 PABIR3 STARD8 B4GALNT2 ELK1 CALD1 IRAK1 USP8 SBF2 PNMA8B NKAP CYP19A1 CBFA2T3 DYNC1H1 NOP58 TRAM1L1 TMEM82 ZFPM2 KIAA1217 GRHL1 KCTD13 VAT1 RCAN3 SRCIN1 LMAN1 THY1 CLTC TMA16 TSPY4 ANKMY1 UPF3B STX2 ASB2 FAM50A ALOX5AP TCEAL4 HUWE1 MYO9B APCDD1L B4GALNT4 TNFSF4 LINGO2 CTHRC1 ANK3 SELENOK FAXDC2 PLCB3 ARMH1 SLC7A9 HAUS7 TMEM47 YIPF6 REP15 EDDM3B AXIN2 ADGRA3 ATP2B2 COL28A1 ZDHHC9 ZNF423 ZEB1 TBR1 SMS PDLIM3 TBC1D25 HSH2D TCEAL1 RPS6KA2 UBA1 ALDH1L2 LY6G5C ZFPM1 TSPAN6 KLHL15 NIPAL4 NAP1L2 CREM ILDR2 UNC5B INF2 DEFB1 FHIP2A BMPR1B TESC NXN PCDH19 DNMT1 GGNBP2 LATS2 CADPS2 TRPC6 CIITA FEZ1 DUSP14 PLCXD3 MARCHF8 LPP CYP26C1 NTN1 PLD1 BMPR1A TGM5 DOP1B ZDHHC11 GALNT17 KDF1 AGAP1 PAK2 ELAVL3 USP11 JADE3 GFI1 MAST4 RNF141 RTL8B SND1 MASP1 GDI1 TAF3 SAMD13 TFDP1 RBMX GRIA1 KANSL1 MORF4L2 MPZ ADARB2 ZNF81 WASHC5 JMJD1C HDAC6 ARL14EP PAOX LMOD2 FARS2 MAML2 B3GLCT TBCD MSH3 C1QTNF8 SMYD2 PAIP2 STEEP1 RBMX2 VOPP1 CEP112 SLC16A2 PLB1 ABCG5 PORCN GUF1 TBL1X TMEM177 NCAPD3 BCOR ESYT3 SPIN3 PTPRG UBE2J2 WWC3 RLIM MDK FCHSD2 TNFAIP8 FUBP1 OTOF PRKAR1B CCNQ KLHL12 CASK CLDN11 OPHN1 SLC39A11 APBB2 RTL8C SHROOM4 NUDT10 DIAPH2 DGKK MKX CRYL1 SEPTIN11 SAMD4A ENPP7 NDUFS5 AIFM1 BTNL2 ST3GAL6 LDOC1 COL4A2 SLC6A3 AARSD1 RBP4 THBS2 ZNF598 XXYLT1 CD82 WDR25 PAN3 DLX5 DGKD THEMIS2 PIR ZFR2 ACSL4 BAMBI ZNF215 ADM2 PITPNM2 GC ADRA1A FKBP11 SLC38A5 GPR180 VCP ARID1B MARCHF11 ODAD2 LCE3A TJP2 DENND2B CD46 FSD2 SLC43A3 EMD GPR143 STK26 ZNF22 MAGEH1 SHISAL2B SMIM21 SLC20A2 FOXN3 KLF8 UBE2C ZC3H15 SORBS1 ACTRT1 DACT2 ASPSCR1 APOBEC3G NETO1 ZNF232 FOXP1 PKIB CCDC124 DMRTA2 SLC35F6 PRPS1 LIN7A REV1 MAGI3 SH3KBP1 E2F3 CCDC88B MTMR7 NRP1 ZNF396 FAM167B MALL WDR90 MRRF OSBPL10 UGGT2 GPC4 GFPT2 DGCR6 GALK1 ERICH6B FGF19 GPATCH8 FUCA1 SCD5 TRIP11 ACBD6 TBX3 SLC16A1 HECW1 SRRM1 GSTO2 DYNC1I1 WNT5A SH3BP4 ERAP2 PIGZ SLC29A2 TRPV3 SLC25A44 CLDN8 RNF157 MRPS22 ATRX PIPOX PMS1 KIFBP CACNG4 FN1 TCEAL9 SYN1 RAB33A GIT2 OBSCN LAPTM5 HEXB ATP6AP2 GALNT7 BCORL1 ATP8B4 TAPBP MBNL3 CEP128 GLS UBQLN2 UPRT PGRMC1 TP73 BCL2L11 AFF2 PPP1R3F MDFIC KIF13B PALD1 PRKX MCMBP PDHA1 MKRN3 MAN1C1 TBC1D14 SSTR3 AHR SGO2 EPHA10 MTM1 MAML3 PNISR SMG6 ANXA13 CACNA1H ZFP3 AGBL1 MAP3K3 JAKMIP1 CACNA1F CARMIL2 G3BP2 SPATA2 STAT3 CYP2E1 FUNDC2 PALLD ATRNL1 RNF13 PHF6 ZNF275 THBS1 GPHN ZFHX4 NSMCE1 TTYH3 UNC119B DIABLO CPNE7 ZNF609 CHRM3 HMGN5 SCML1 FGF4 PCDHB10 GFAP HOXB13 MSI2 RP2 DCC TMEM187 EBP VAX1 TRMT2B RNPEPL1 SLC25A43 SLC25A24 ACOT9 WASHC2A PBX3 SLC38A10 FBXL17 RPL10 ADAMTS14 NHS ASPH PDE1A SELENBP1 RUNDC3A DMRT2 SLFN12L TNFRSF1B ARFGEF3 C1orf226 PIGA ZXDB MEF2C GPX7 TSR2 MRPS28 CCT7 PRDM16 FCGRT TCEANC APLN FOXD4L1 ARHGAP4 GRIK2 POMC PRICKLE2 ZNF141 ATE1 MRPL23 TAF12 MRPL1 MTTP TRIT1 RANBP1 NPR1 RPS6KA3 DCP1A TBC1D8 LAGE3 RBBP7 YEATS2 UBE2A STK3 PNPLA4 CA4 CSTF1 BSN NDUFS4 ADTRP FLT1 EPHA4 PCGF2 TEAD1 C1orf87 PUM1 ATP5MK LOC728392 NSG1 C9orf153 RBM41 MID1IP1 ZNF426 RASSF5 CUX1 DUOX2 ATOSA SNX12 PLBD1 CMYA5 VPS37B PEX14 ITLN2 CHSY1 S100A6 SLC25A10 LONRF3 ZMYND11 EPAS1 MAP6 ANTXR1 CHRNA10 KLHL13 PROX2 RASGRP2 RALGAPA1 LSP1 SCUBE2 PRR7 ARHGEF16 ARHGEF18 VRK1 GJA4 SOWAHA PALM SEC24D CLEC3B REPS2 ARHGAP6 PRMT8 PLPP3 NOTCH4 DOCK11 CACNB2 CCDC22 SLC9A3 CLGN ZNF385B GRIN2C ELF4 TAGLN ZC4H2 CTNNBIP1 MAPDA GPD2 HSD17B10 AURKAIP1 MAGED1 EPPIN GORASP2 TENT5D RNF216 CENPB HCCS ANO9 RAP2C AFG2A TSLP EDA ATN1 PTGDR2 ENTPD1 TOP6BL CABCOCO1 ONECUT2 AMOTL1 GSE1 CFAP107 CD53 PTCHD1 CNTN5 NLK GALNT9 SLC12A1 XPR1 B3GNT6 LNPK SH3RF3 ADISSP HCRTR2 C21orf91 ARHGEF12 PRP4K ALOX5 NODAL ATP7A DIP2C RAB22A SEC16B RBM4 SLF2 BEX4 PELP1 BICD1 CSTF3 ZDHHC7 IL22RA1 YWHAZ HTT DUSP9 LIPA GNL3L ARPC1B MOSPD1 CAMKK2 TRIB2 GMDS HLX PGAM5 CC2D2B CSMD1 UBXN6 PTPN13 ENTPD5 ITFG2 HLA-DQB1 ATG14 FAM199X C4BPB IFT70A MOG DMRT1 ARTN PHKA1 RAI14 TTLL6 C1QA TTF2 CXCL5 PHKA2 MKLN1 WNT3 HTRA3 EFCAB9 SLC9A6 CHN2 CHST7 LRATD1 SLC25A46 SPAG6 ARMCX1 HTR2C ARHGEF10 TBC1D16 METTL6 TOLLIP NKAIN3 FUNDC1 HLA-F ARAF ZNF331 CYP2C19 LOX CBLL2 NABP2 SOX5 TSPAN7 PLXNA3 FTMT TRAPPC3 GAS7 PROK2 IDS HDX WDR44 IRX2 IRAK2 PREX1 TIMM8A SUV39H1 CPNE4 LRRC71 SUN1 TADA2B GPR173 COX7B AP1M2 RPS4Y1 GALNT18 HDAC4 ADRB3 NTM SGMS1 MAGEE2 ERC2 GPR12 AGO2 PSME1 ALPP CLXN PJA1 TFAP2A FGF13 STARD7 FADS2 MTMR1 CLCN5 CMTM3 RBMS1 HSPA2 HMGB3 FFAR4 MINPP1 PITRM1 TRANK1 MAL IQGAP2 MAP1LC3B2 MYH10 SAT1 PIP4K2A ALDH1A2 NRXN2 ASTN2 SCAND3 SIAE RNF222 CACNG1 SRGAP3 NDUFB3 C14orf180 IFNG RADX SHISA3 UCP1 MAGI1 SPO11 AMOT AKAP6 OVOL1 SFRP5 NDUFV1 GALNT14 SYP FGF18 BRWD3 HLA-E BDNF RASGRF2 C2orf76 GANAB SLC7A13 STIMATE CD99L2 HCN1 SLC25A14 PRKCQ TOB1 MRE11 PPARGC1A LRMDA RADIL DHX37 PLOD3 CASS4 NAAA CAGE1 RIPK1 TRA2B KDM5D BEX3 AFF1 RDH10 TUBA1C MAPK3 WDR89 HOXC13 NAA35 HDAC8 CCKBR TTYH1 SLC30A2 CSTF2 NEK10 SEMA3D TBX1 TMEM89 TMEM87B CENPI GSAP SAXO1 TNXB KIF7 TRIM15 HTATIP2 OBI1 LRRK1 ARMCX4 MCPH1 GAD1 PCBP4 ATOH7 GPRASP2 BMPER RAB37 DDX52 ANKRD39 WWP2 NOB1 CXCL13 ZIC1 PCSK6 UBL4A MBTPS2 KRABD4 DNTTIP2 INPP4B WNK3 KCNMA1 WNT3A CELSR1 SDK1 ERBB3 SDC4 PWWP2B PRTG INPP5A DYNLT3 GEMIN8 SCML2 CDK2AP1 PHTF2 ZMAT1 STON1-GTF2A1L SEPTIN6 USP32 CCDC33 ENOX2 CCDC141 LHFPL2 POU3F4 PBX1 CRACDL SPRED2 ISM1 CALHM4 NAA10 IGSF8 RASA3 KDM5B GRHL2 SRPX ADD2 CYSLTR1 USP50 ODAD4 F2R TAB3 CTSZ PDK2 ALS2 MECP2 CPM CORO2A S100P WDR45 FANCD2OS KCNMB3 MAGEE1 PPP4R3A MID1 IL21 NCS1 ZHX2 TFE3 MAP6D1 CASP9 AMIGO1 PLEKHM3 DCX STING1 PCGF5 REG4 ANGPT1 G6PC2 KCNK10 TCEAL3 CD59 CAMTA1 IFT54 JARID2 RGL2 TRIM2 PRRC2A CX3CR1 CLPTM1L MMGT1 LYST SUCLG2 SESN2 RNF144B ZNF618 HERC2 PLS3 BRSK2 TRMT6 NRROS SMARCA1 SPDEF ACTR3B PARD3B TMSB4Y OCRL FGD1 TMCO6 DLG3 DIPK1B C2orf42 LHFPL6 CHRM2 CCDC158 PRRG1 CPXM2 LHX9 DTWD2 BPHL RRAGB STAG2 SLC35A2 CCDC149 NXF3 BMP2K KISS1R PRDM6 ARHGAP5 EPS8 YLPM1 DCLK2 PDZD4 SBK1 EP400 FLNA MYT1L SH3PXD2A PDGFRA TMEM225 MICA GRM5 PAK3 C17orf75 MAPK10 EPB41 SCRG1 FAM181B PRKCZ DDX50 PLET1 KAT5 TRIM36 KANK2 FAM9C CR2 PLP2 SPACA1 LETM1 SERINC5 SPATS2 CT55 CCDC34 PLXNA2 FAM20C RGS6 IFIT5 GLTPD2 VWA5B1 GALNT12 RPS24 CXXC1 CHST10 DCAF17 BTBD17 TNFAIP3 IGSF3 KLHL3 PRR23C DAZL CD44 IGBP1 RGL3 UGP2 POU2AF1 CCDC63 EBF1 SPSB4 VPS13B RPH3AL KDM4B UTP14A STYX MYO5A ELAC2 DCHS1 MEGF10 DCAF12L1 MFAP2 ARMCX3 IQSEC1 CCDC93 EXOC7 TRDMT1 BSX CHD7 SYNPO2L DORIP1 SLC10A3 TMEM120B TRRAP TMLHE NEURL1 ZBTB20 ARL15 MAD2L2 MCC F10 LHX4 LRRC3B RBM3 CAP2 HJV GRK7 COL6A2 PSTPIP2 MMP17 PWP1 DKC1 BRF1 DNAH12 RERG RHOQ SLC25A12 DBX2 CA5B OCA2 GPKOW APC PIN4 MORC4 ZNF667 SLC23A2 RUFY1 SMYD3 TBX15 TBC1D24 SLC4A8 KLHL4 ZBTB4 TCIRG1 GRB10 PEMT APOOL RTL8A APEX2 ATP2A2 RAB1A ARMC1 SLCO3A1 GRIPAP1 ME3 DCDC2 HGS LRPAP1

Column: 41598_2018_21524_MOESM5_ESM.xlsx-Sheet1-Unnamed_6
Caption: 7 loci showing significant differential methylation between them. Considering this lack of change in **5**  Supplementary Table 5
Genes (689): NHSL2 CTIF USP6NL ZHX2 EFHC2 MAGED2 CASK KSR2 PIR NRCAM MAP2 FAM50A CA5B CRLS1 VENTX SLC29A2 ADGRD1 SIX3 SDK1 TRAM1L1 GAGE1 MAML2 GEMIN8 VMA21 PLB1 BAZ1B MON1A CHST11 CITED1 TUBA1C ETV6 GGNBP2 GNB1L UPF3B SYNJ1 SNX9 DAGLB OPHN1 GAS7 ABCC5 ARL13A CWF19L1 ASPH CALD1 BTBD8 SLC16A2 MADD HECW2 HMGB1 CEP128 FAM20C NRROS SLC25A30 HOOK3 TNFAIP3 LDOC1 CTDNEP1 CSGALNACT2 LAS1L VBP1 KIRREL3 FAT4 IL12RB2 E2F3 GNE PLK2 MTURN GSTK1 P2RY6 FTSJ1 CLCN4 BRWD3 ILF2 RIMOC1 TGFBR2 QTGAL ADGRA3 TCEAL1 ACACA WNK3 CCDC51 DCHS1 TMEM167B LDLRAP1 IQGAP2 NXN ABLIM3 MTUS1 APOD PAK3 PGRMC1 HTRA1 SYT7 KAT2B SMARCA1 HLA-E SUV39H1 PLP1 GOT1 APLN KCTD13 ENO1 NDUFS4 CLEC3B BOD1 MARCHF11 STK33 ATP11A CCNY SLC9A6 OR13H1 ATP5MC1 TNXB CMIP RSAD2 PELI2 LMCD1 LAMP2 PIN4 TMEM14C LIN7A HLA-DQB1 STARD7 SLC43A3 XIAP LHX9 DNMBP WWP2 SGO2 WNT5A GAB3 RNF212 FAN1 DNM3 OTUD5 SIAH3 FRAS1 AZIN1 RPGR IGSF21 XRN1 ITGA6 SLC38A5 ALAS1 CFAP107 GBP6 AKAP6 CCDC28A KCNMB4 SCGN ADSL PALM GNL2 SORBS1 IL21 NCKAP5 MORF4L2 XPR1 ARAF APOOL SCML2 FOXP1 CAGE1 SRRM4 CEP112 MPZL1 TNFAIP8 AGAP1 KDM3A SPIDR RTL8C METTL24 UGGT2 CELF2 GRIPAP1 ANKRD11 PHKA1 PRR7 PSMA1 TENT5D CADPS2 MAMLD1 ARHGAP18 EVPL SLC35A2 RBP4 PALLD TAB3 LRATD1 RPE DSN1 ATP2B2 ANKRD1 HAUS7 WDR25 EXT1 PLP2 ARHGAP4 STING1 RFLNA PROX2 CENPU NUP58 AJAP1 NDUFB6 CYP2E1 MS4A8 PTPRK OTX1 SLC25A43 ITPRIPL2 CTHRC1 GPC4 AURKA BDNF TMEM164 FADS2 TESMIN PTPRS TFF2 ABCB7 LHFPL1 CAPN5 DCUN1D3 DDX3X DSP TRANK1 MAD2L2 SKAP2 SLC6A3 LPAR1 INTS6 TBL1X NKX6-2 EPB42 MTMR1 HSBP1 ZNF37A CHRM3 KRTAP20-3 FBXL17 PPP2R5E ZNF215 ARX H1-1 CXCL13 VCP COL1A2 SPARCL1 CCDC81 SLC3A1 PLEKHM3 ANGPT1 HUWE1 RERG ZMAT1 ECHDC3 ASCL4 SEC24D PPP1R3F PRKX AMOT DCAF5 ZNF609 RBM20 G3BP2 KRABD4 CHRDL1 KCNMA1 NDUFB11 KANK2 PCSK9 ENTPD5 PGBD1 RAB41 CDKAL1 FRA10AC1 WASHC4 RAI14 LILRB5 SLCO3A1 MCM6 PLXNA3 KDM2B PDCL ERAS ATRX CASS4 CHSY1 MPP1 GBE1 GDNF B3GAT1 PLCH1 MBNL3 SRCIN1 ISM1 HPSE2 HHIP RAB1A LMF1 SSBP2 SALL1 ACADL GPR143 BCORL1 CSTF2 COL28A1 ALG13 ALDH7A1 ARHGEF10 VCF2 ELF4 PHACTR4 LEO1 SIK1 ING4 MAGT1 GALNT9 C5orf47 DKC1 IGDCC4 USP42 STARD8 VAT1 CORO2B RPS24 RAD18 SLITRK2 JAKMIP1 NOLC1 ACCS MICA HERC6 HTATSF1 TENM4 RAP2C ARSB ACBD5 POU3F4 BSN RNF170 PKNOX2 SRP19 NKAP OR8J3 GALC CLN8 ARHGEF12 ST7 DIXDC1 KLHL13 PABIR3 SLC25A44 ZNF275 WWC3 JADE3 CRKL PCDHB10 WDR37 MECP2 SPTB WNT2 SNX31 DCAF8L2 RAB7A RLIM LMBR1L NPFFR2 USP50 IGF2R GDI1 FNDC3B IGFBPL1 LAPTM4B OSBPL10 ADTRP SNX12 TBC1D25 ZNF449 POLA1 SH3PXD2A SFXN5 ZC3H15 TRIO MYH1 SYTL4 FUNDC2 ITPR1 TFE3 CFAP300 C1GALT1C1 TRAPPC12 GALK2 RGS6 GRB2 BIRC6 EVX2 TCEANC FHL1 CC2D2B HERC2 HOXC9 MATN2 ZNF22 ARV1 SGMS1 C2CD3 ZMYND11 SNTB1 URB1 ACOT9 CHGA CPM IAH1 TOLLIP ENOX1 EDEM1 HDAC4 USP9X LONRF3 ZPLD1 CUL4B HNRNPU AMIGO2 GALNT17 GUCY1B1 IFT70A MID2 RNF157 HMX2 FMN1 NAA35 FAM120C SRSF3 PCCA ARHGEF16 ATP6AP1 ARHGAP6 MAPDA CNTN4 RAB33A SFMBT1 HOXA2 SAMD4A TSPYL2 EMD ARL15 SCRG1 MAGED1 OVOL1 CLDN2 TTLL6 GABRE DUSP16 ADRA1A RAI2 TXLNG IGBP1 INA PPARGC1A MFN2 GRPR PTPRG MTM1 PPP2R2D RFT1 IGF1R TCEAL9 NACA INTS1 TRPC7 NTM ENTPD1 MAP7D3 SMG6 FAM181B EPAS1 CLCN5 SORBS3 CARMIL2 DHX37 CMTM3 YIPF6 OSBPL8 CCNQ AIRE KCNF1 NRN1 EFCAB9 GPKOW ACTR3B POMC ADGRV1 LIMD2 FAM111B SEPTIN6 RAB33B STARD5 ABR INTS6L ZFHX4 TAF12 CAMK2N1 USP11 MAD1L1 CCDC60 TSHZ1 TNFRSF18 PITRM1 MCMBP SSPN APBB1IP VPS13D TSPY4 TMEM9B RBBP7 COL22A1 LRRC3B SFRP5 CAB39 FGD1 ITFG2 ADD2 HLA-B VAX1 MICALL2 B4GALNT3 LRRK1 PLS3 TBCD TGIF1 TRMT2B PREX1 CAMK2D ZNF81 DST ARLN IL36RN LMOD2 RTL8A CPT2 ZIC1 GNL3L ZNF496 LHFPL3 KANSL1 CMYA5 CCDC198 CRYL1 MACF1 PGS1 ANKRD28 WDR74 UBL4A SLC22A23 RASGRP2 RPL10 KCND1 CASP8AP2 UCHL1 HM13 CPT1A IWS1 CACNG4 MCTS1 AARSD1 CRMP1 TUBB3 IL20RA NRXN2 PLEKHA5 FSTL4 GABRA6 DCC RFC1 SLC25A24 PDE1A CBR4 FHIP1A DIPK2B ADAMTS17 ASB2 RPL36A SLC25A53 TSR2 IREB2 VPS13B KANSL2 TAS2R16 SAMD13 SLFN12L EVC2 DIABLO TSPAN3 HSD17B10 PLA2G2C WDR5B PRKCG MKLN1 YLPM1 METTL9 NALF2 ADAMTS15 EPC1 FAAH2 XKRX ATRNL1 PRDM16 GAK MAGEC3 PRIM1 FHIT FZD10 TSC22D3 ZBTB39 PARD3 TSPEAR YOD1 NSUN2 IL2RG EBF3 TKTL1 GSAP UBE2L3 KLF8 MAP7 LAGE3 DOP1B NAAA TCEAL3 KCNA3 IQSEC3 XXYLT1 ZFP3 HSD17B12 AMER1 TTC12 UBE2A IGF2BP2 NRP1 GPR137C CLYBL ITGA8 NT5M HTT UBE2J2 PRTG DIP2C ZFC3H1 BEX4 ZNF280C SYN1 SH3KBP1 FANCA ARHGAP5 COBL HMGB3 ATP2A2 TEAD1 MRPS28 RBM3 TSPY2 TSPAN7 PIAS4 RAP1GAP2 TMEM187 INPP5A NAALADL2 WDR4 RAB12 RMND5A MMGT1 TPCN1 ADARB2 RAB9B ANXA11 SULF1 FLNA FAM117A GJA4 AP2A2 BCOR NEXMIF TBX15 SHROOM4 CMTM4 ICE2 OTOP2

Column: 41598_2018_21524_MOESM3_ESM.xlsx-Sheet1-Unnamed_6
Caption: with significant differential DNA methylation patterns between 786-mock and 786-VHL cells; 57,122 hypermethylated and 41,16**3**  Supplementary Table 3
Genes (1304): DOT1L SLITRK4 CRYGS SRPX AGBL4 MRTFB COL5A3 INSYN1 THAP3 GHITM ADGRD1 UBASH3B MMEL1 BCKDHB ZC3H12A CCL1 NEGR1 PAQR8 PSMA5 TRAF3 CAPN5 PSEN2 FEZF2 DLGAP4 KRT32 FGF14 CDK6 LYPD1 XPA ST3GAL1 NUP210L MPZ TECR CLDN7 PEAK3 DCLK1 ATP6AP2 FAM86B2 DNAJC15 IGSF11 TAF12 CIITA ZNF516 MPI REL CNKSR3 ZC3HC1 ZNF26 CUL5 TEAD1 ENTPD4 PGGHG WWTR1 FBXW11 RPL37 HOXD1 SHCBP1 IDI1 GABRA2 TRPM8 SETBP1 HLA-DMA FMNL3 CSGALNACT1 YIF1B SORBS2 PITX2 BRD2 RAD18 OR4A16 SH3BGR ECI2 CDK5RAP3 TRAF6 PPFIA3 SMIM8 COL26A1 XXYLT1 XKR6 MTCL3 SCNN1B RFX4 FXYD5 COPS7B LSM11 NCK2 WDR44 IP6K2 STAMBPL1 KIAA1217 PCSK1 MAN2A1 MAPT ZDHHC11 PNMA8B ULBP2 KLF12 MTMR10 MYPN ZNF415 TANC1 KRT33A MYOCD MYT1L ITCH SH2D4B DLGAP2 NBR1 PIP4P1 CHRM2 SCAND3 TRIM42 PMFBP1 CDKN2AIP OSBPL9 CDC42BPB PEF1 IGF1R AFF3 NEDD4L VIPR2 ELSPBP1 CHST8 DYRK1A RPS15 AOX1 TWF1 NYAP1 SDK1 PITPNM1 MAGEH1 SPON1 PTPA LRRC10 RBM33 ATG101 KPNA6 SLC6A5 TBC1D9B COL5A1 ZSCAN18 RSF1 TCERG1L TLR5 TPD52 CTNNBIP1 KIAA1191 ACP7 LCOR ERG TASOR2 CYB561 ZNF518B SMUG1 LONP2 ZNF155 LPA SRSF8 ADGRB1 SRRM4 CCN1 ADAMTS2 SEPSECS CCL8 RARB TAF3 TMEM168 COTL1 SCRN1 APOBEC3B EFCAB14 TEX30 DLC1 NOP53 MED12L NMNAT2 TLE2 NUBPL NAA15 RPF1 IQSEC1 GALM TCTN1 POMT1 FGA NLE1 MTUS2 ZMYM4 MIIP EIF2AK4 TMEM63C DNASE2 MRPL20 KRT1 ABR AFG2B TPO LCORL CRHR1 PDE4D SMOC2 NXPH1 ZC3H15 CCDC117 POLD3 TMEM240 FANCA ZNF544 FCN1 PPP4R1 GAS7 TMEM121 MAP3K3 FRA10AC1 IFT140 PAIP2 STX1A IQSEC2 CLIC1 STOML3 HS3ST2 POU3F4 PRRC2A SH3RF2 GALNT8 GARIN5B SND1 LMX1A HSF4 CHD9 PRR5-ARHGAP8 C14orf39 RUNX1T1 ARL6IP6 CFH HAT1 HAO2 HOXC9 CHST6 CCDC27 MX1 BHMT EIF4G2 NUAK2 ANKMY1 COL4A1 ATP4B WBP4 GPANK1 DIPK2A LCE3D CIT PSMD14 ITGA9 DRGX USH2A NR5A2 GALNT13 WIZ UNC80 CHD8 ARRDC2 SLC43A2 SOX10 UBA2 CD2BP2 SLC4A4 CDH23 OR2T6 CREG2 RP2 RIMS3 PPIL4 PCDHGA1 CSTF1 KDM5D RPS21 LSM5 ARK2C AHCYL2 SLC52A3 SLC6A17 RPA3 H3-3B SLC23A3 ACOX3 INHBB NEXMIF ATP8B1 CHRAC1 FAP MAD1L1 GP2 NRG2 KLHDC7A FBXL7 LAGE3 DAB1 GMIP FSD1 HPN DNAJC3 WWOX GPC3 MAGEC1 RNF126 DBF4 PIAS1 HYDIN YARS1 PIMREG NFU1 SOCS1 GRIN2A CD82 PARD3B EYA3 TCF21 DLX5 JAKMIP1 IL12A SLC25A1 ZNF454 S100A7A CLPTM1 EPHB1 PDGFB ATP1B4 TMEM161B KCNB2 BRWD3 MGA FIBP MYO9B BAIAP2 TCEAL1 CCDC85A GNB2 BAHCC1 OLIG1 FBRSL1 NRXN2 AP2A2 TAFA5 HLX C11orf91 OBSCN BCO2 ELP3 ATF2 ABCA3 INPP5A NFATC4 ARHGAP10 FLACC1 NXPE4 ATPAF1 CREBBP CNOT8 HBM PMPCA STK32B AKAP13 SH3GL1 ADAMTSL1 ARFGAP1 PCNT DGAT2 EPM2A ZFPM1 SHANK2 PMPCB CSTPP1 FANCL DIP2B TM2D1 SPATA13 TRIM4 ZNF384 CERS3 DSCAM EVC2 AGAP1 CD47 GCC2 LRRC59 TRPV1 BBS12 ZBTB33 NFATC1 BDNF SNX7 CENPF OSBPL7 SMIM11 PIK3AP1 TM6SF1 POR UBR1 CERS6 PRICKLE1 ALG10B EDEM2 GABRA1 OR5AN1 JUN UTP3 FBXO22 BRMS1L NLGN4Y HDAC4 RELN GINM1 CBARP LURAP1L TADA1 CHMP4B SLCO5A1 DHX37 SMO PPARGC1B NUAK1 RASL10B CASC3 FBXL13 POLE WDR89 TMEM132E SMARCA1 SNIP1 RTF2 RALGAPA1 MYRIP TSC22D2 IL19 TCHP TBXA2R TOR4A GRIK4 PRPF38B IMPACT PIR TTLL4 MIGA2 VAC14 ADAMTS17 ADCY2 AGO3 ITGA6 HTATIP2 PRIMA1 CAND2 NRDE2 IQCN LDB2 SAXO4 TFIP11 EBF3 WDFY4 DOCK6 MMP15 FHOD3 CA13 GRIK3 GATA6 KIF9 PDIA5 PRKCZ TRPC7 ZNF322 TRPS1 PDCD2L SYT4 CYP4B1 ZNF432 NCKAP5 SCML2 SSR1 PANX3 MRM1 OS9 MCF2 FHAD1 EREG FAM20C PLCH2 SMARCA2 GBF1 TSPAN12 DPH2 MSTN FHIT ADAR SOAT1 ARGLU1 NEURL1 TENM4 TMCC3 RASGRF1 SMYD2 BEND6 CALD1 TSPY4 IRX1 TIMM8A CYP2C19 PRKN PAK1 THSD4 BCL9 ANKRD33B NDUFA12 CSMD2 AHRR OR6B3 ADAMTS18 HOXD12 DOC2A SYNGAP1 SP9 ZNF213 AMZ1 CDC42SE2 TMEM163 CENPH INSR GJB6 ATP8A1 MTM1 FAM89B MACROH2A2 LTO1 ABCA1 MYO7A DNALI1 KLF5 SCEL FHL1 C8orf33 GNB1 SLC8B1 DDAH2 MGST2 LIMK2 PCBP3 NRSN1 AP2B1 GPR180 NKAPL CD44 EFCAB6 LZTR1 HUWE1 TOX2 GLDC UTY EXOC4 MFSD6L CHD1L KAT8 MIDN CRTAP DMD LIMD1 INTU MAGI1 KRT26 PIP5K1A PLCL2 ANTXRL CHN1 UBA1 TNFRSF10B TMEM131L AQP11 FGFR2 TXLNG ACTA1 AP4E1 PDCD11 FGF1 CEBPE FOS MANEA LIMA1 TBC1D8B EEFSEC GPR85 ZFAT COLGALT1 OR1B1 PLPP2 MT1M SSBP3 ZDHHC9 SLC39A3 DPYS DCHS2 TMEM150C CAMKK2 HS3ST3B1 LOXHD1 ARMC1 MCM6 TBCK BORCS6 IGSF21 KIF3B ACBD5 RPS3A KLHDC2 ILRUN ZNF573 LTA4H DENND5A LGTN TP53BP2 OR10Z1 CIART ARHGEF12 HOXA3 KLHL13 TMEM266 PHTF1 KIF22 MRPL28 FOXJ3 MTUS1 MAP3K10 IFFO2 CSRNP1 RBMS3 NR2C2 UNC5B CCL13 PRAG1 BLCAP SOD1 OR8D2 PEX19 ADGRG2 OR2M2 GIMAP7 GPBP1 VPS11 POLR3K ABHD11 KHDC4 SHMT2 CYP4A11 SORCS2 USP13 RPP30 NR2C1 LRMDA PFKP CACNA2D2 NSD2 PRKDC AEN TASP1 PRPF3 BRIP1 PAX3 IRS1 PDE11A SRP14 FAT3 PTER SREBF2 MCOLN1 CELF2 CLDN10 ZNF284 EXT1 TNPO2 ZNF418 SIN3A NTRK3 OLFM1 CARS1 ACVR1B RAB11FIP1 MOB4 NINL ARL5B ST6GALNAC1 NAALADL2 B4GALNT4 KYNU MCTS1 GNA11 CCNA2 GRPEL1 RPS16 IL13RA2 ELOVL1 PRDM15 ALKBH2 AUTS2 KNDC1 HFM1 TSGA13 GFPT1 RAB3GAP1 ZDBF2 WNT3A ZMAT4 AMER1 CALB2 ZNHIT2 SRSF3 SLC12A7 HDHD2 FUBP1 MTA1 PANK1 CHFR TALDO1 SLC20A2 MBNL3 MRPS15 TDRD9 MITF SRRT MGAT1 MAPK15 ZNF329 PCYOX1L CLSTN2 CNTNAP1 CACNA1E HNRNPU POC5 CEACAM7 TMEM120B MUC6 CHGA NKX6-2 ZNF479 RHOU ACTL6B DBN1 CDC25C PDCD4 GGA3 CPM ZDHHC17 STARD9 ROBO1 NAP1L4 CNKSR2 CIAO2A PACRG BRWD1 ARHGAP31 ANO5 NAV2 SLC31A2 SPAG9 ZNF318 TRIM58 MICU1 GALNTL6 GHDC BAHD1 AKR7L WWC1 BDH2 KRT27 TDO2 ATP8A2 AMOT TSC22D1 CBR3 DPH7 APMAP KCNIP4 COA6 ST6GAL2 R3HDM4 RPP21 E4F1 KDM1B ARNT2 OSBPL2 CLDN14 SOX14 TFRC RPLP2 LRP5 CKAP4 ZNF394 SNX29 ZC2HC1A HLA-B JADE2 TNXB CDK13 TTLL6 PSPC1 OSTM1 NEMP1 UBC DOCK9 EIF2B3 UPK3B PELP1 PEAR1 GPR78 TTC5 PUS7 NELFA PPP6R2 BACC1 OCRL DNAH8 CCDC8 RABGAP1 CLUL1 ZFY COL23A1 SNRPF ZFPM2 TIRAP ALK PGBD1 SGK1 AJUBA ALOXE3 DHPS CEP152 CRIM1 TRIM27 CCNY FILIP1 HMGN3 MMAA DNM3 WDR4 EPHX2 SDAD1 CPNE7 ZNF540 EIF3A ZNF738 CYP3A4 ZNF623 ASXL1 RBMX2 DNAJC4 PTPRD WNK1 ZNF692 CDHR5 HIVEP1 CLNS1A CCL11 MGMT PUM2 WBP2 STARD5 PRKRIP1 NUDT11 GRM3 MFAP1 HS3ST4 C1orf216 ERLIN2 BRF2 PCDHB10 CHPT1 SFR1 NAGLU IFT38 SIM1 SGCA MIPOL1 ZNF536 DPH6 VMA21 ZC3H4 BSX SLC1A2 VWA1 HLA-DRB1 TSPAN18 ZFP82 TMEM9B NR1H4 GCG ZNF138 SNRPC WDR7 HDAC8 PMVK MTCL2 RGS2 SOX9 LDHD CCNG1 CT45A1 PRDM5 DEPDC7 EFNA5 TCN2 SBSPON PLXDC2 L2HGDH ARHGEF9 LCE2B ZDHHC13 PHYH MON2 CAMLG SFPQ OPCML INVS TUBA3C SMARCC2 ZNF628 HTT EEF2K EED FUNDC1 DACT2 EIF3B ABTB3 DCTD PACSIN1 PPT1 FAM184A PKD2 NEUROD4 CEP72 RNF220 KCNG3 GON4L GABRP RCOR3 UCK2 PSORS1C1 GAREM2 EVI5L PEMT C5orf34 SCN2B SCAMP3 SNTG2 CXXC4 MAP1LC3B IGSF9B AP2M1 RPS23 ELF3 ZNF17 TBL1XR1 FRMD7 TMEM178A GABRE COL1A2 WDR27 LASP1 RALGAPA2 AMOTL1 MLLT10 ZNF583 SEZ6 SEC14L5 C5orf24 RNF215 PASK MAML2 CDCA7L CEACAM8 UQCC2 MYL11 TRIB1 UBL5 COL11A2 MYBPC2 MRPS5 HPCAL1 ZNF281 EMP3 CNTNAP2 GAL3ST2 NDE1 PPP1R15B DSTYK JAKMIP3 OSBPL1A SORBS1 ZNF385B NFATC3 OR51S1 KHDRBS1 DLG4 PHIP CHRNA7 CR1 TLL2 ZNF302 CFAP299 MGME1 JARID2 PRPF19 PHC3 TP53INP1 SH3PXD2A LAMP2 OTUD6B DRP2 ANKS1B ZBTB12 DHCR24 SCD5 PGAP1 HACL2 TPST2 TTLL8 KDM4B SRSF10 SREK1 ETS1 PCGF3 HUS1 MYDGF ZXDC MSC LIFR ZNF667 ZNF32 YTHDF2 HEXB COL9A3 DNAL1 ATP5MC1 CALU FAM135B UBE2E2 GRAP2 HOXD4 CACNA2D3 PGBDF PTPRN2 ADGRL2 UQCRB EPHB2 GPR108 ARHGEF7 BEGAIN KCNJ6 GAMT RPS24 AARS1 ABO RSPO2 UBE2QL1 MCM3AP CENPU ULK4 RAB9B EGLN1 VANGL1 PRXL2C BABAM1 LSM10 TMEM107 ZNF862 TNR OR1A1 CPEB4 PM20D2 RBMXL2 STOM ZNF555 BUB1 BRF1 USPL1 IKBIP CNOT2 DDHD2 SALL1 PAPOLA NAXD CAPZB RXRG EIF1AY NRXN3 TFAP2D DKK3 CHKA WSCD2 IRS4 SNX19 CARD14 PAK3 CDK17 XIAP NPM1 ZNF507 WDR13 TAFA4 MSL2 DIS3L2 NFRKB THG1L TGFA IRF5 DHX15 SLC10A7 TTC29 AK2 BDH1 DSC3 SLC9A3 MYB FDX2 ATF1 CPE FAR1 MYCN TCAF1 CLDN2 ANKH CELF4 ZNF718 CXCR4 DECR2 SCFD1 YTHDF1 PFN2 SYPL1 IKZF2 ATF3 PCYT2 DHRS7B GTF2IRD1 PSD3 BRD7 RBBP6 IHH NCOR2 SAMHD1 CAND1 ASPSCR1 ANKAR HCFC2 ADAMTSL2 ZNF444 TRIM26 NAA38 CDK4 MCRS1 PPP2R2B VPS26C RUNX3 DHX40 CTR9 NPS PXDN GPX6 TTK GLRX2 RPL30 WIPF1 BTRC OR2M5 EPB41L3 NUDT13 PBX1 ASIC3 OSER1 AQP2 TBL1X FAM91A1 CRH ITGAV TMEM108 MAST1 LMF1 ZNF69 SLC39A6 GRM1 OLIG3 PTCH1 ZSWIM8 KDM5C PIGZ CCDC88C PITHD1 KRT8 NDNF C8B CD320 GMPPA LMNB1 MOSPD3 ARF6 MKNK2 CLEC2L UFSP1 NAP1L2 PHACTR1 CGNL1 RPH3AL FBXL17 TSPY2 CNOT10 PRDM16 PIK3R2 LMBRD1 CARS2 UTP23 GPSM3 LINGO3 ING1 ASIC2 QRFPR VSTM2A TMEM132D DMPK LSM4 CHST11 ZNF350 RNF44 BAG6 KIAA0319 XPO1 SSB BTBD9 DISP3 ALS2 PRRG3 RBM8A ZIK1 ZNF84 GPAA1 OLFM2 ARID2 SMYD3 MYOM2 MKRN1 SV2B PTPN5 KAT2A NEIL3 GNL2 PDCL PLXNC1 FANCF SLC9A2 ALOX12 PCCA CRHBP PLCB2 MYLK SKAP2 CLCN4 AJAP1 CGRRF1 YIF1A FSCN2 PTK2B UVSSA CDKAL1 SPIDR PWWP2A ADARB2 CASQ2 CDX4 SORBS3 DDIT3 RIMBP2 CFAP53 NAGPA CMTM6 RNASEK TSNARE1 DHX9 MYADM DDX53 ZNF460 CWF19L1 HSD17B1 EHD1 IFI44 DIP2C OTUB2 CAMTA1 MKLN1 SOCS2 LRP2 TANGO6 CLIP2 HNRNPA1L2 POM121 SP2 WWC3 GPC5 CFLAR TMEM42 LIN7B
